Paper: PMC10958866
Source: Rummagene, which extracts columns of genes from supplementary tables. Genes are given as human symbols even where the study used another organism, and not in the table's order.

Column: 13293_2024_599_MOESM1_ESM.docx-0-Symbol
Genes (26): AMH, AR, BMP4, CLDN11, CLU, CTSL, CYP11A1, CYP26B1, DHH, DMRT1, FOXL2, FSHR, GDNF, HSD17B3, HSD3B2, IL1A, INHBA, INHBB, KRT18, LAMA5, NCAM1, NCAM2, PTGDS, SOX9, SRC, TGFA
